Source: Rummagene, which extracts columns of genes from supplementary tables. Genes are given as human symbols even where the study used another organism, and not in the table's order.

Genes (751): SMIM19 FKBP11 HPRT1 SLC25A4 NDUFA13 DBI RPL32 NOP56 NUP54 CDC26 GZMM ANXA2R POLR3GL PVRIG DNAJA3 INPP4B RXYLT1 ABCF1 TRAPPC4 SUPT16H NDUFB8 SNRPN TOMM22 CLNS1A RPL7 SEC61B PIN1 EIF3F PPA1 CUTA CMC2 COX5A EMC6 SUMF2 TUBB PTPN4 EIF4A2 GPD1L TUFM LYAR BUB3 TMED3 RPL23 EPRS1 GLOD4 KHDRBS1 RPL12 DRG1 GRPEL2 ZMYND11 DDX47 SNU13 ZNF22 NOSIP NDUFB10 AIP BNIP3 MAP3K4 NDUFA1 HNRNPD TMEM126A IMP3 LSM5 RPL26 TMEM203 FNBP1 DENND2D DPY30 EIF3I DPM3 CLYBL ARL6IP5 MATK RPS27 CHCHD2 GPN1 TRA2B PLAAT4 SIVA1 LBH HDDC2 PRIM1 NOP53 RSL1D1 MRPL50 SNRPD2 PARK7 GPR183 RPL17 HSPB1 RPAIN NDUFS3 NELL2 WASHC3 MAD2L2 NIF3L1 RASGRP1 S1PR4 RPS17 MRPS6 GIPC1 SF3B5 FXYD5 THYN1 EBAG9 PSIP1 BLOC1S4 ARL2 UQCRQ PHB1 WWP1 CCDC12 PARP1 RPS19 BRMS1 PAIP2 RPL35 TTC3 MACROH2A2 AKTIP JADE2 DENND11 NGRN STAMBPL1 PSMA5 KLHDC3 VDAC3 LCK EDF1 RPL23A FCMR CD3D KATNA1 ITGB7 HSPD1 PSMB4 GTF2H5 NUP37 PLSCR3 NDUFB7 ERGIC3 CCND2 ATP5F1A INTS10 APRT DGCR6 ROMO1 CSE1L SNRNP40 TSPYL1 COMMD7 CD2BP2 RPL15 RPS3A ERP29 MAGED1 GORASP2 PLAC8 MTCP1 BOLA2 HENMT1 SDHAF1 VBP1 SRRM1 BUD31 NDUFS8 ATP6V0E2 ADD3 MRPL46 ALKBH3 SNRPA1 FBXO21 SBK1 MRFAP1L1 ETS1 TTC4 HMGA1 MTX2 ELP3 IK SEC61G GFM1 UFC1 UQCRHL ZNHIT3 MRPS11 PIK3R1 CD48 NDUFAB1 CD69 COXFA4 RO60 NDUFA8 ATP5MC2 EMP3 MRPL23 RPS4X RPL5 DDHD2 THAP12 TTC39C DDRGK1 GART POLR1E UBE2N ILF2 UQCRH TECR TSR2 SNRPB2 ACTR6 SUMO3 PSMC1 SDAD1 TMEM209 DCXR TCEAL3 BTG1 CISD1 CD7 NOP10 CCDC25 BIN1 MRPL39 H2AZ1 RGCC TRMT112 CCDC90B JMJD8 ZNF830 RFTN1 LSM7 MRPS27 SELENOM DCUN1D5 EIF3K PDHB KDM2B RPL36AL STK39 EEF1E1 NAE1 MRPS18B LSM2 CHCHD5 FRYL TRAM1 RRP36 LTA VEGFB PPIH OGFOD1 C1QBP NUP88 ARHGEF18 SERGEF SUZ12 METAP2 CHMP4A MRPL37 MDH2 TLE5 LANCL1 EZR MCM6 ATP5PB PRKCQ NXT1 MRPL11 COQ5 HSPE1 PITPNC1 NSMCE4A STING1 AARS1 EEF2 ETFB SARAF CD3E RPL9 FAAP20 SIRPG SLAMF6 SOD1 PSMB1 MRPL41 COMMD4 MRPS31 ZBTB4 SSB CD5 CNOT1 RPS15 PRDX4 THOC7 COMMD1 RANBP1 PWP1 ALDH9A1 CPSF4 SKAP1 MTFP1 GCHFR STK4 YARS1 SRPRB TMEM141 UTP3 HSP90AA1 FRG1 DOCK10 ATIC CCDC167 CYB5B TMEM147 MRPS28 RPL22 RPA2 RPL19 RPS10 URI1 GATD3 KLHL24 PPIE PPHLN1 EMG1 PTGES3 FXR1 COPE C19orf53 PRMT1 DIABLO NAXE RPL6 LDHB ZFP90 GZMA ZNHIT6 DSTN SP4 GMFG COPS4 POLR2G MT1X TSEN15 ZNF428 POLR2I RNF7 BMI1 ID2 LEPROTL1 CALM1 LAGE3 RPL38 HSD17B8 MED6 DARS1 RING1 RPS5 OARD1 TBCA FBXO32 ATP5MF ZNF32 TFB2M ATP5PD XBP1 PLGRKT COX16 PPM1G IL7R RPS2 KRTCAP2 NME1 ATP5MC1 CCDC34 CA5B ABLIM1 RPF2 CCNQ SSBP1 SS18L2 TMEM50B AKR7A2 MRPL20 RPL36 PHPT1 BOLA3 DYNLRB1 MTRFR CMSS1 SELENOS VKORC1 CDK4 SH2D1A CCNB1IP1 RPL13 TMEM126B RPLP0 BRIX1 RPS3 CD2 TMEM160 EIF3G NDUFB2 GOT2 EBNA1BP2 CCT7 DGUOK TMA7 HADH PCNA DYRK2 GOLGA7 NDUFS4 SLC7A1 RPL18A LTB C1orf50 RPS18 DKC1 RPS27L EWSR1 EEF1D COA3 ZNF831 COX7A2 MRPL24 IFT25 DERL1 ATP5F1D MICOS13 HNRNPA2B1 ATP5ME MIF RCN2 NDUFA11 PLEKHA1 FLT3LG EIF3A RPS13 SSU72 HINT1 GPATCH4 ACAT1 RPUSD4 NMT2 PRICKLE4 PTPRCAP BACC1 COMMD6 SAMD3 NIP7 COX7C RPL3 GSTK1 HCST FOXO1 RPL39 EIF3D PNPO ARL2BP CEBPZ PTMA PSMC5 EIF2B2 SELENOW UXT NONO SH3KBP1 TCEAL8 RPLP1 THAP11 RPP21 MAGEE1 ARHGAP15 SLC25A3 ZDHHC16 CD320 SEC11A UBE2E1 MRPS21 BCDIN3D ATP5PO WDR54 VAMP8 TMEM42 BLOC1S5 DNPH1 IL32 MRM3 DDA1 RDH14 TOMM7 CD96 EXOSC1 CUEDC2 TRAF3IP3 RBM10 APEH MRPS17 CNOT11 PPP6C GLG1 GRWD1 NUDC AMZ2 COX5B RBM15 LSM14A PFN1 SMARCA2 EIF3M TMCO1 CMPK1 ADSL NDUFA3 PBDC1 MT1F BUD23 CALR MRPS33 SHMT2 NUP43 SPCS1 STAT4 LAX1 DNAJB1 DNAJC9 CDKN1B GIMAP7 FNTA SPOCK2 PRDX1 DAD1 UBE3A FYTTD1 SERBP1 MRPL14 TMX2 G3BP1 CD52 POLE3 RPUSD2 MRPS12 ZBTB33 ECI2 SCAMP3 PSMC2 NUCB2 BCL2 NCALD TRIAP1 NENF CD247 ZNF512 HNRNPA0 WDR82 FAU TMEM243 ARHGEF3 PSMG1 AK3 RPA3 SSR4 EIF4A3 RPL24 DHPS OXLD1 MRPL54 NHP2 WDR33 ZNF581 PEX16 OCIAD2 NSA2 NEDD8 RPS14 DMAC1 HINT2 MFNG PRPF4 CWC27 MRPL1 SAE1 AURKAIP1 DUSP12 PAXX TMEM14B NDUFB11 CSNK2A2 MCM3 PHB2 NPRL2 LPIN1 KLRB1 DDX39A NOL11 RBIS TMEM256 ZNF593 SPECC1L ATP6V0E1 EXOSC7 HACD3 GLTP GTF2E2 ITM2A RPL4 CD3G ITPKB CDC25B EEF1B2 UTP4 EIF1AX TTC27 ABRAXAS2 ICAM2 NACA RPL27 EIF3L MSH6 MRPL51 RPL18 UBL5 DPH5 PIK3IP1 ATRAID MIS12 STUB1 RPS21 ELOC MRPL21 NOL7 RPL30 CPSF3 ZAP70 URM1 PTBP1 UBQLN1 CCDC59 RPS28 BCL7C RPS29 HDDC3 RALA MRPS15 MRPS2 PAICS HSP90AB1 ZNF146 HNRNPDL MAL MATR3 DDX1 TMEM258 NUCLEOLIN RPS6 NDUFAF2 UQCRFS1 PIGY MRPS18C BCCIP EMC7 PSMB6 BANF1 RPL10A RPS9 EIF3E POLR1C RASSF7 FBL RPL27A NUP205 LIME1 RPL35A FH TMSB10 TRAPPC2L BCAS4 RPSA CRIP1 PLRG1 NIPAL3 CYTH1 POLR2H MRGBP CAMLG SNRPG NDUFA9 ARPC5L CLSTN1 MRPL27 YWHAQ SNRPF DIS3L GAR1 COX4I1 MCUB GTF3A AKAP7 MANF MALSU1 TIMM9 YWHAB CD6 DYNLT2B CLEC2D IAH1 NFX1 PMPCB IMP4 RWDD1 C12orf57 FARS2 UQCC2 RRM1 EEIG1 UBXN1 ZMYM6 CDC23 DRC2 NGDN MRPL36 PGRMC2 OFD1 RPS15A BEX2 AP3M2 ZNF622 IMPDH2 SNRPB MMGT1 MRPS24 BZW2 OCIAD1 RABAC1 SAMM50 ATP1A1 LCMT1 POLE4 NDUFS5 POMP RFC1 SLC25A23 U2AF2 MRPL33 HACD2 SRSF9 CD81 STARD7
Column: pgen.1003362.s001.xlsx-Sheet1-Unnamed_1
Caption: included in a list of between 99 and 1028 genes that define each axis (**Dataset S1**)  List of genes associated with each of the 9 axes in both Atlanta and Morocco. The 9 sets of columns show the Illumina Probe identifier, the Gene name, and the negative logarithm of the p-value (NLP) for the association of the transcript with the axis score (PC1) in the multiple regression with all 9 axes in Atlanta (NLP_ATL) and Morocco (NLP_MOR). Only probes significant at the Bonferroni adjusted significance level (NLP>5.53) in both studies are included, and they are sorted by average NLP.(XLSX)  Click here for additional data file

Genes (212): ADAM15 MAP2K3 PPM1A BRD4 RIOK3 GMPR MPP1 TPM1 ADRA2C NOL10 HBD CDC14B HPS1 IGFBP1 F13A1 NDUFAF3 SNCA MGLL TNS1 DCAF6 GNA12 RNF187 CA1 BEND2 DMTN RIPOR3 VCF1 SPRYD3 TMEM86B GLUL OR2W3 ST6GALNAC4 ABCC4 CDKN1A ITGB5 DPYSL5 C9orf78 RNF10 CABP5 TSPAN9 TUBB1 MCUR1 TREML1 RAP1GAP HMBS YBX3 HBE1 MMD MKRN1 LY6G6F SELENBP1 ITGB3 DCAF12 KLHL35 CDKN2D MTURN PRR15L FCGR3A HBG1 SH3BGRL2 SLC25A37 CDKL1 ROPN1B MSI2 NFIX HAGH XK TPGS2 FBXO7 NCOA4 PIP4K2A CLDN5 RNF213 ANKRD9 HEMGN MPL SLC4A1 FOXO3 PROS1 CTNNAL1 FAXDC2 BCR FECH ALAS2 HBM GLRX5 GUK1 XPO7 SLC13A3 CBX3 SLC25A39 STRADB BMP6 OSBP2 CTTN SAMD14 NPRL3 UBB NRGN BEX3 TMEM158 PBX1 ALDH5A1 TAL1 FHL2 VCL ISCA1 UBXN6 SYT15 RBM38 VWF SLC14A1 HBG2 GPX1 MICAL2 DNA2 SRRD TESC RNF11 MIMS2 SESN3 TMOD1 R3HDM4 AQP10 MUC6 CCNT2 CTDSPL YOD1 TCP11L2 SLC9A4 RTF1 RGS10 PPID DPCD ACP4 GPC6 EPB42 TRIM58 BCL2L1 MYL4 MYLK C1orf116 NT5M ACTRT1 ITLN1 AGBL5 GSPT1 GYPC ABCC3 BBOF1 AGO2 FEZ1 SIAH2 PTGS1 IFIT1B GP9 ALOX12 ADIPOR1 SIPA1L3 CMTM5 EIF2AK1 SEC14L1 FZD7 TNRC6A GNAS MXI1 DNAJB2 HOMER2 TPRA1 DDI2 BPGM IGF2BP1 PDE5A ACRBP ESAM SMOX ORMDL3 SLC7A5 MAGEL2 TSPAN5 HBQ1 ZMAT2 RFESD MBNL3 CNPPD1 ARL4A MEGF10 AHSP SPARC ITGA2B DSCAM E2F2 GNG11 PDZK1IP1 IGF2BP2 ASCC2 ODC1 PF4V1 SEMA6B EPB41 RAB2B PITHD1 FKBP8 DPM2 CAMK1G UBE2O H2BC11 MYL9 PGRMC1 CALD1 TENT5C SLC24A3
Column: pgen.1003362.s001.xlsx-Sheet1-Unnamed_6

Genes (92): OPN3 TBC1D9 NIBAN3 SYPL1 ITPR1 E2F5 POU2AF1 SPRY1 PARM1 RASGRP3 HLA-DOA FCMR IRF8 STRBP BANK1 BIRC3 PNOC BCAS4 PMEPA1 CNTNAP2 BACH2 RUBCNL SWAP70 FCRL5 FCER2 APOBEC3F ZNF296 PIK3C2B TSPAN3 CD40 NT5E CYB561A3 CCDC191 LAMA5 CCDC106 RALGPS2 TCL1A CD22 FCRLA OSBPL10 FCRL2 MS4A1 CD83 ID3 BCL11A LAMC1 QSOX2 ADARB1 TPD52 VPREB3 CXCR5 CR2 PRICKLE1 SEL1L3 TNFRSF13B GGA2 BTLA FAM3C SPIB TCF3 EAF2 CD72 CD19 BLK DENND5B TLR10 KMO VEGFB CCR6 KBTBD8 TCF4 CD79A MEF2C CD79B P2RX5 ADAM28 TCL1B PLPP5 EBF1 LARGE1 SNX25 DBNDD1 COBLL1 AFF3 TRAF5 HLA-DOB STAP1 TNFRSF13C GNG7 IFT57 TSPAN13 KLHL14
Column: pgen.1003362.s001.xlsx-Sheet1-Unnamed_11

Genes (906): ACP1 NIF3L1 USPL1 ADD1 TAF1C TM9SF2 EXOC1 FBXL3 RAB8B XPR1 TAP2 PLPBP ZCCHC9 DMXL2 MED23 SMC3 RELCH ACAP2 ZBED5 TCF12 UBE2E3 CNOT6 POC1B MTPN SF3B6 FBXL5 GAPVD1 TXNRD1 LRRFIP2 KYAT3 CALM1 PICALM RAB4A VAMP7 PDCD6IP ARHGEF6 SETDB2 ANKRD49 SNX14 ORC2 HMGN4 FUBP3 TAF2 TOP2B MRPL3 AZI2 KIF5B CDKN1B SYF2 HSD17B4 RNF149 MAP4K4 PUM2 WDR33 CBFB YTHDC2 UBA3 SLC35A1 ZNF512 DEK PTTG1IP UNC50 UBL3 VPS29 HNRNPUL2 ARMCX3 RIPK2 SPCS2 CCT6A RNF13 ATG3 ARF4 HNRNPH3 PPP4R3B PRNP OCIAD1 VPS37C LTN1 NIN SP4 RSU1 TBCE GRPEL1 YPEL5 MIER1 PTBP3 EMC4 UBE3A SLBP TRMT13 IFI16 GOLGA7 OSTM1 RSBN1 UBXN4 SSB DLD RECQL MEX3C GABARAPL2 SDHD YTHDF1 HERPUD1 DRAM2 GGPS1 FAM8A1 ACADM BLOC1S6 TMEM209 PTGER4 PPP4R1 TMCO1 NBPF3 PMPCB PPP2R2D TCEA1 UTP6 HERC3 MICU2 SKP1 MAT2B FBXO33 S100PBP CASP2 EIF4G2 FAS FBXO3 SPTLC1 TMX1 CDV3 FYB1 ARL8B DDX59 BCOR CITED2 HNRNPH2 PRPF18 LPIN1 PAPOLA ISCA1 HSPD1 SORL1 KLHL9 VCPIP1 MORF4L2 ZC3HAV1 DHX29 TRAM1 USP1 TSNAX RNF145 TAF7 GOLT1B TMED10 ABRAXAS2 TRIM33 WDR1 KPNA4 KPNA1 CCDC14 ITGA4 AGL HERC4 CLK2 OBI1 PDE4B BCLAF1 CD44 HNRNPK CHMP1B ZNF146 YIPF4 DCAF7 IL10RB GTF3C2 WDR26 ITPR1 MAP2K1 MTMR9 BRD7 TRIM22 TM2D3 MYCBP2 TLR6 ZCCHC8 OGT HSP90AA1 ETF1 SLC35E3 BTBD1 NGLY1 KPNB1 ARID4B ANO6 DDX17 SIAH1 SEC23B DOCK11 NSMCE4A FBXO11 PCMT1 PPTC7 IVNS1ABP UCHL5 BTAF1 SENP6 HMGN1 CNEP1R1 ISOC1 MORC3 DDX5 NFE2L2 RAB11A TAX1BP1 SUZ12 NOL8 ANKRD12 KRCC1 ZC3H15 DYNC1I2 TVP23B BNIP3L CASP8 MTMR3 CCNT2 PRKCB RAB11FIP2 ADAM10 UBE2V2 NGDN HSD17B11 ZNF75D VPS4B FNTA STAMBP SF3B1 ATP6AP2 DDX3X MPC2 KMT2C VIM RFTN1 PHF3 TBPL1 TNFAIP8 PCF11 SREK1 ASH2L CEP135 AKAP17A COPS5 NCK1 MRPS35 LARP7 DKC1 ZSCAN16 EWSR1 IMMT TTC14 STAU1 CHM TENT2 ATP7A RNF14 CCNK NCOA7 RBM17 DMTF1 FCGR2A EHBP1 PLRG1 APPL2 BTBD10 MAP2K4 UBE2G1 KANSL1 NPTN PTPN12 PRDX3 CUX1 TNPO1 TLR8 SUB1 IK DPP8 SRSF8 CLK4 ADSS2 PSMA3 SYPL1 PPM1A RAB21 MAPRE2 CPNE3 CD46 SEC23IP VPS35 UBE2E1 TMEM123 LEMD3 TRIP12 AGTPBP1 DENND10 EP400 DENR CAMLG RASSF5 HAT1 PDCD6 IMP3 SPAG9 GHITM SPAST RNF103 UBE2D3 SDCBP ACTR6 SNX3 ARID2 PPM1D TMEM87A ATM CHD1 TLR10 GPBP1 SCYL2 FBXW7 ARFGEF1 ORMDL1 CDC40 NCOA1 PIGB HBP1 GOLGA5 SRSF1 CCNG1 AGGF1 PAIP2 SLC9A6 NNT KIDINS220 GNPAT THOC1 RPS6KB1 TMX3 SAR1B RBM34 ZFP36L2 RCOR3 ZNF700 CNOT8 YTHDF3 ANGEL2 ZNF518A FGFR1OP2 IQGAP1 KLHDC2 SLMAP RAB10 PIGA PPP1CC PCMTD1 AASDHPPT ACBD3 CDC16 SEC24B TP53INP1 SMG1 PIGY USP16 NABP1 DESI2 RBM15 TRAPPC8 XPO1 NUP160 IARS2 KLHL24 RSRC2 KLF12 DSTN SET TMED7 ATP5F1C NOP58 IFIH1 TOMM20 ADNP JAK2 STK24 MAPKAPK5 ZNF277 SCOC DOCK8 ZBTB33 CDC23 TMED5 MTREX ZEB2 GTF2E1 VPS36 TBL1XR1 DR1 CCDC117 CNBP ARCN1 PSMC6 TSPYL1 DNAJA2 ZNF207 PELI2 SNX4 RBM45 DUSP11 WAPL PLCG2 TSG101 STK26 MFSD1 PRP4K UVRAG PSMD6 ATP2C1 ZC3H7A STX7 MED28 SLK RMDN3 SHOC2 ZNF22 CUL4A WBP4 SENP7 NCBP2 PURB YME1L1 CEP44 TTC4 HNRNPA0 TAGAP SON SMC4 KATNA1 ARL2BP SNX10 SNRK NAP1L1 CD47 CNOT7 PPP2CA RPAIN VPS26A GTPBP4 USP42 TGIF1 SLC30A5 SLC15A4 SCFD1 CNDP2 CLDND1 SLTM CLPX DERL1 PPP2R5C NBPF11 IDI1 BMAL1 PTPRE GNG2 RPGR CGGBP1 USP3 AKAP11 PRPF4 MITD1 SUSD6 RAB22A LANCL1 CCNG2 TTC33 EML4 NUP153 CNOT4 PABIR2 RUNDC1 YY1 NAE1 SRP54 ME2 RNF146 RO60 UBE2N DYNLT3 ZFR CLIC4 TTC31 SIRT1 ACVR1 RNF114 SRP72 CLINT1 ZMIZ1 PHF20L1 ATP6V0E1 RHOT1 NCOA6 DDX47 PRKAA1 DNAJC10 SPG11 CCNDBP1 TLE4 BTF3L4 PDCD10 CSNK1A1 RARS1 PSMC2 NDFIP1 PSMD10 OSBPL9 ANKRD17 PPCS HIGD1A EPS15 MAP3K1 ACSL4 PURA XPNPEP1 CHMP5 TMEM131 DPYD SLC25A3 FYN HECTD1 ZFP91 ORC3 TIA1 PSMG2 CCT7 VPS8 GLOD4 ZFAND5 TFDP1 BIRC2 PSTPIP2 RFX5 STOM GNAQ KPNA3 MAN2A1 TCP1 MAP1LC3B ALG6 ETFA DUSP12 N4BP2L1 ZNF410 RAB5A MCL1 METAP2 MTDH CCDC28A HNRNPD DDX1 CDC14A SP110 RIOK3 TESK2 G3BP2 ARPC3 TRAPPC2 NHLRC3 DCP2 THOC7 PRRC2C JMJD1C MRPS30 PGK1 PHF11 WBP11 VPS41 ARID5B SS18L2 ATP6V1A SMARCA2 NBN ABCB10 AP3B1 PTS KHDC4 CD58 DENND6A TBK1 ACTL6A GOLPH3 PTGES3 ZNF274 IRAG2 MTM1 GALC THAP12 NPEPPS USP15 HHEX CYB5B NAB1 AP1G1 PHKB FOXN3 RBL2 PNN PBX3 CBR4 GON4L CHMP2B FBXO21 ADARB1 CYB5R4 CHAMP1 CILK1 DNAJB6 SNAP23 ZMPSTE24 YPEL2 POLR2B ATOSA YWHAH XRN1 LUC7L3 ZDHHC6 ZFAND6 PTGER2 ARMC10 PPWD1 GTF2A2 PTPN11 ELOVL5 RHEB VAMP4 AP3M1 KDM2B STAG2 RTN4 ARGLU1 MBNL1 MTO1 TMEM183A ATP6V1G1 TFRC UFM1 WIPF1 RHOA THUMPD1 RNF20 ACTR10 MARF1 TGFBR2 MTCH1 PRRC1 DHX15 STARD3NL CCSER2 TM9SF4 FAF2 CBLL1 LYST FBXO34 ABCE1 RAP2C SRP9 METAP1 CRLF3 KIAA1191 DDX21 ARPP19 LDHA RP2 OSGIN2 PPP1R12A PECAM1 API5 OSTC PPM1B ITGAM WDR37 CAPRIN1 NT5C2 ABHD3 VBP1 CLK1 SMAD4 UBQLN1 GMFB STAM ABI1 ATG14 SS18 RYK COMMD8 SH3BGRL SKP2 UBE2K STK17B SMARCA5 PSMG1 SMARCC1 CRKL MATR3 PAN3 PDPK1 RB1CC1 COMMD10 NECAP1 SRRM1 STT3B BMI1 FEZ2 HEATR5B GFM1 NUMB CCP110 YTHDC1 PRKAR1A BNIP2 REV1 USO1 AMD1 KLHL42 BAZ1A PIK3CB ANXA7 ARL6IP6 SRSF2 NUP54 SAMD9 KHDRBS1 ZNF217 TSC1 SMNDC1 LCOR SMARCAD1 HIF1A SPPL2A ARL6IP1 EPM2AIP1 ACTR3 GOLM2 COPB1 MAPRE1 PPP1CB MAP3K8 UBP1 RANBP6 CREBBP RCBTB2 FOXJ3 PANK2 UBE4A ARIH1 HDAC2 NIFK CUL4B NUDT21 MTERF3 WDR20 ARL5A TTC13 TOR1AIP1 DYRK1A PCBP1 DAPP1 YTHDF2 CCDC59 ZNF830 LPXN RWDD4 NCBP1 SOCS4 TANK RBM25 TACC1 JAZF1 RSBN1L MTMR4 CMPK1 SP3 SCAMP1 RASA1 GNA13 TMF1 CCDC90B CAPZA2 CLASP2 ELF1 FTSJ1 TM2D1 METTL5 MORF4L1 GLRX3 WRNIP1 STAMBPL1 LRRC37B UBE2A ANKRD13A YWHAZ MS4A7 FNBP4 SCAF11 PHIP FOXN2 ANTXR2 STRAP ATG4C ZC3H4 PCNP CIAO2A VAMP3 MRPL50 COPB2 CMTM6 FBXO8 CCT8 ACLY HNRNPA2B1 CBL GOT1 PCMTD2 DUSP6 RBM12 RNF38 PELI1 IKZF5 LACTB SPOPL VPS26C LAMTOR3 APPBP2 WTAP CMAS DHX40 ANKRA2 ST13 MTSS1 ITGB1 MON2 PRPSAP2 OXR1 ATAD1 SLFN11 TDG CYRIB BECN1 ITFG1 STXBP3 ADD3 DPM1 TMEM43 RAN KATNIP FAM76B AGPS SLC30A9 AZIN1 PCM1 FAM120A RBM26 VDAC3 PNRC2 PPP6C TMEM126A SERINC1 MMGT1 UGP2 ZNF791 WNK1 TOPBP1 HARS2 RAMAC BAG5 ZRANB2 DICER1 UPF2 LYSMD2 BICRAL RFFL ZNF302 UQCRC2 RPE HPRT1 HACD2 ANKRD10 JAK1 MRPS22 GABPA WAC USP8 COP1 TIAL1 TRAF5 PARL DOCK10 BRD8 SKIC3 NSUN2 INSIG1 ANKMY2
Column: pgen.1003362.s001.xlsx-Sheet1-Unnamed_16

Genes (965): FGR CARS2 SEC14L1 QSOX1 MMP25 RAB3D NUAK2 NINJ1 RNF13 EDEM2 IRF1 ABTB1 NDUFB3 TIMP2 SMAP2 TP53I11 CEBPB IFIT2 FAM53C LIN7A ENTPD1 ARRB2 UBAP1 ZYG11B APAF1 SIPA1 TMEM91 PGLYRP1 NRDC CD82 NABP1 STAT5A ACSS2 NLRX1 VAV1 PFKFB3 CYRIA S1PR4 IL6R ATG3 IFNGR1 GAPDH STARD10 RAB7A RAB24 ST6GALNAC2 ACAP2 RGL4 E2F3 TACC3 MTX1 ZFP36 TNIP1 OPLAH YIPF1 LAMP1 FBXL13 REPS2 IFITM1 IL13RA1 FPR2 CAMP NDE1 SNX27 VMP1 GSK3B RNF24 SLC9A8 CAB39 PRMT2IP NCF4 CSF2RB CYB5R4 PACSIN2 KLHL21 ALOX5AP RENBP PLEKHG3 PXN DPEP2 UBALD2 RAB33B ANPEP IFNGR2 KAT8 AMD1 CSNK1D NUMB TLR1 PRKCZ FCGR3A CTDP1 CD14 LAPTM5 POLB KIAA2013 TMEM43 TOM1 UBL5 SLC40A1 ADGRG3 MSN DGCR2 RNF130 CHMP2A LASP1 HCAR3 CFLAR SMCHD1 PLXNC1 ARPC3 ATG2A PADI4 PANX2 OSBPL8 FCGRT BRMS1 NOP10 IER3 MOB3A RGS14 CCNY UBR2 TAGLN2 RALB ZNF106 TPD52L2 TM6SF1 H2AZ1 UBE4B SNRK MYO1F SLC26A8 TGFBR2 COPE PGS1 LSM10 PICALM BNIP2 TMEM71 SCYL1 RAE1 CSTA RERE SLCO3A1 ABCG1 TRIB1 C5AR1 DPF2 ATP6V0E1 TAF10 IFITM2 LRRK2 MBD6 KCNJ15 KAT6A FES PBX2 FURIN YIPF3 H2AC18 XKR8 AIF1 FRAT1 TRANK1 KBTBD7 PSG3 DIP2B CD53 HPCAL1 ALDOA LSMEM1 USB1 ITPRIP CKLF SLC15A3 NR1H2 PLCG2 AKT1 HMGCR SPAG9 GRAMD1A ALDH9A1 FLOT1 FBXL5 SLC45A4 TXN TWF2 FNIP1 XPO6 CERS2 PPM1F TMEM121B POLR2C CHIC2 KBTBD2 FLOT2 TOPORS PROK2 OPRL1 ARHGDIB TMEM140 CA4 TMEM33 CTSD UBA1 ZNF20 NDEL1 NCOA1 LAMTOR5 ALPL ST3GAL4 TMEM88 TNFAIP6 PIAS1 COQ10B BAZ2B SRGN HTATIP2 KIAA0232 ARHGAP19 BEST1 EEPD1 NOSIP DENND3 BCL3 PTPN6 TP53INP1 F11R ZSWIM8 RB1CC1 USP4 RAB5B MAK MMP9 PTPRE MTARC1 RRAGD RFX2 LITAF SDF2 TREML2 NLRP12 NDUFB6 JMJD1C FCGR3B IL17RA CREBBP KPNB1 ULK1 DGLUCY IGF2R STX10 SCNM1 TSPO RCN3 ITPK1 CXCL6 TNFSF14 S100A12 NUP214 NCF1 CELF2 BTBD10 DOCK5 SAT1 NOTCH1 DHX34 MTMR3 ARHGAP30 ANP32A TST CHMP1B CXCL16 PYGL P2RY13 CREB5 OGFRL1 CYTH4 EFHD2 CASS4 TMEM184B WWC3 SLC9A1 TLR8 C1RL SUPT4H1 LCP1 SIRPB1 TYROBP HCK FYB1 TP53INP2 GMPR2 ATP6V0B KDM5B MBP STAT5B PHOSPHO1 CXCR4 NFKB2 SQOR DCP2 CTDSP2 ZFAND3 PRMT5 CDKN1B DYNLT1 MSRA PLXDC2 CYBC1 HSD17B11 ANKRD33 AKIRIN2 ABHD4 S100P CNPY3 RIPOR2 STK10 NIN RAB32 HYCC2 SHOC2 RAB5C AGTPBP1 ZYX CEP19 PREX1 EPN1 NIPBL PRKD2 RBM23 CAMK2G MAST3 AGO4 OSBPL1A GRB2 SLC11A1 STXBP5 TNFRSF10C DAZAP2 SLC6A6 ARG1 CYSTM1 RILPL2 MX2 ZDHHC18 PGAP6 ABCA7 LY96 NSUN7 JAML IRF2BPL MSRB2 CMTM6 STX3 ACSL1 IQSEC1 CAPZB ZFP36L1 SBNO2 UBE2D3 TSEN34 PPP1R18 CXCR2 HSH2D H2AJ ATP6V1B2 EXTL3 ITGAX PRKAR1A ERF PHF12 CIRSR PRKCD MME SYK PILRA ARPC5 ATP6V0D1 FBXO33 NBEAL2 GNG10 MACROH2A1 CEACAM3 ABHD2 RAB11FIP1 GCA HSPBAP1 ADAM8 IL1R2 GNAI2 RNF135 ST3GAL6 UIMC1 HBP1 ARFIP1 CSRNP1 AGTRAP CD55 ABHD3 G6PD CPD PSMB3 HAL WLS IMPA2 RALBP1 TYK2 IP6K1 NARF TRIM21 CD46 NDST1 RARA PTEN USP10 SEMA4A SULF2 MAEA ELMO1 RGS2 FAM89B PGD CDC42EP2 TLE3 GNB1 CTBS LIMK2 PPP2R3C DNM2 PLPPR2 IL1RN SAP30L MMADHC VPS8 SLU7 FADD RAB2A ANTXR2 NSMAF CMTM2 CSF3R KIAA0319L ACTN1 RHOT1 TFEB H3-3B FGD3 MCEMP1 YPEL3 ITGA5 TMEM120A ZNFX1 PLEKHO2 DOK3 GRN CPQ LAT2 IRAK3 FSCN1 SLC12A6 TNFRSF1A NT5C2 AURKAIP1 ZNF586 TGFA FCHO1 RAB5IF QPCT MEGF9 SKAP2 SLC43A2 PRAM1 NFIL3 VSIR ELOVL5 SDCBP PELI1 CYRIB TGM3 S100A8 RFLNB NPEPPS HSPA1A RBMS1 CDA PELI2 JARID2 ADGRE3 NAMPT NFKBIA PGLS SEMA4B IFRD1 NLRC4 CDK19 HSPA6 ARHGAP26 DENND5A SLC16A5 RASSF2 LMBRD1 PGM1 MYH9 UNC93B1 MNDA SIRPD CORO7 CXCL1 PDE4B NEDD9 MXD1 RPS6KA5 CD58 KLHL2 TRIM25 TLR5 RRP12 CASC3 DYSF HSDL2 BTG2 FCHO2 ATG16L2 TNFSF13B LST1 PTTG1IP STYXL1 HMGB2 RFFL ZMIZ1 ADAR KDM6B LTB4R CBL LRCH4 NFYC VPS37C LILRB3 DNAJC25-GNG10 TLR4 HLA-E CTSS PHF20L1 SIGLEC5 COQ8A RNASEL MCL1 CKAP4 MXD3 GMFG USP3 BLOC1S1 MSRB1 RGS19 MAP7D1 CD300A PRCP RILPL1 SIPA1L2 HEBP2 IL10RB ATOSB ANXA11 TDP2 SH3BP5L UPF1 CEBPD VPS4B PISD TNFSF10 B9D2 SNX10 PIK3CD ST8SIA4 STEAP4 SLC31A2 EVI2B LAMTOR4 SH3GLB1 PDK3 CHFR DHRS7 SIRPA OSGIN2 C3orf62 GNG5 OSCAR LAMTOR3 MID1IP1 ERGIC1 SDHB IGSF6 LYRM1 CCDC28A ARHGAP9 FCAR SSH2 FRA10AC1 LRRC25 OSM MIDN MGAT1 RHOG MANBA OSBPL2 FUT7 TBC1D14 LYST UBTD1 MAPK1 ARAP3 CEP63 PLP2 USP32 LRP10 SNX11 AHCTF1 PLIN3 FFAR2 SLC44A2 FGL2 CFP ARID3A CD300LF SOD2 ZNF467 KDM3B MKNK1 DPEP3 CEACAM1 TUBA4A TCIRG1 PSG9 PCNX1 VAMP3 ASAP1 NHSL2 CDC42 TRPM6 YPEL5 MYADM ARPC2 CLIC1 RGL2 ORM1 SLC22A4 STK40 CNOT3 AQP9 GLIPR1 CYP4F3 ANAPC13 GBA1 POR HAUS4 SUSD6 SFT2D1 LSP1 BANP LTBR MPZL1 PAK1 MGRN1 BTNL8 TMCC3 MCTP2 RASGRP4 PIP4P2 F2RL1 TKT PYCARD PPP1R15A APMAP TFE3 GPR160 HS1BP3 PHF21A SH2B2 DEDD2 GYG1 SHKBP1 NIBAN1 CNEP1R1 RESF1 STAT3 CORO1C KLHL8 GABARAPL1 IL1RAP TBL1X RIT1 APBB1IP GDE1 ROPN1L PPP4R1 RIN3 FAM174A IRS2 VASP CAP1 DEF8 ADAM19 PDLIM7 CLEC4D NCF2 TUBA1A GNB2 PPP2R5A PPM1M OSBPL11 INPP5A MLF2 RXRA RAB31 EPHB4 NPL PTAFR SLA ALPK1 EPHB1 DNTTIP1 BCL6 TECPR2 CASP4 F5 DENND10 PPP6C SH2D3C ITGAM CANT1 ATP6V1A SLC16A3 TNFAIP2 TLR6 OSER1 S100A11 BST1 TSC22D3 RAC1 KIAA0513 IDS MAP2K4 MAP3K2 MYD88 ADGRE2 THOC5 STX11 CLEC4E EGLN2 LMNB1 GK MGAM LILRA2 GPSM3 SP110 IQGAP1 ELF2 FOS ADM FKBP1A SLC15A4 HCLS1 SERPINB1 EXOC6 FCGR2A GPR27 GSN BRI3 VPS37B ANKRD13A TLE4 ARHGAP25 UBN1 IRAG2 JPT1 MVP CR1 CAPZA2 FPR1 FHIP2A SEMA4D MAP1LC3A CNN2 ASF1B MAP3K3 IFIT3 PELO BID SP1 S100A6 FTH1 STK4 TMA7 OSTF1 DEDD ACSL4 SGK1 NECAB2 MYL6 RTF2 ETS2 MAP3K11 PPFIA1 MAPK3 BASP1 LRG1 MKNK2 SLC2A3 VNN2 TXNRD1 ZNF746 RNF19B H2AC20 RTN3 RNF181 DHRS13 SERPINA1 ARPC1B KCNJ2 CDC123 FRAT2 MAP4K4 ITM2B MEFV H3-3A TALDO1 KDM4B TRIOBP GAB2 GMIP PACS1 RNF141 MAN2A2 CHSY1 ATP6V1E1 HK2 PAK2 OS9 DAPK2 MAP3K5 ARF5 NADK SELL TSC22D4 RUBCNL KRT23 ACOX1 SRPK1 COP1 PLIN4 MYO9B ABHD5 TRIM8 ICAM3 PRR14 YIPF4 ZBTB34 PLCB2 MANSC1 TRAPPC14 RAF1 CRISPLD2 ANXA3 PINK1 ZNF18 CLTB THEMIS2 PAIP2 CRK TMUB2 SULT1B1 CEACAM4 GLIPR2 TIPE2 APLP2 SPI1 LILRB2 MTHFS IMPDH1 PFKFB4 IL4R HLX SORL1 ABCA1 DGAT2 DNAJA1 HCAR2 CSF2RA SLC19A1 SHISA5 SLC12A9 RPS6KA1 SLC2A14 PLEKHM1 B4GALT5 ASPRV1 POLR2A CORO1A ELL CCPG1 PHC2 TREM1 PTBP3 GDPD3 ARPC4 CLEC4A PRR13 SVIL REM2 NSFL1C JUNB PSTPIP1 RPGRIP1 TMEM167B BRD8 TMBIM4 DUSP1 GDI1 MARCKS SMARCD3 EGLN1 RNF149 IFNAR2 BLTP3B PECAM1 TMEM154 PPP1R3D ALOX5 IKBIP SLC49A4 TBXAS1 TMEM127 PLAUR ZNF438 LAMP2 CD93 LPAR2 C5AR2 IFNAR1 ARAP1 ARHGEF11 RBP7 OGFR SLC9D1 SLC25A44 ARHGEF2 HECW2 MED25 CHST15 FBXL20 UNC13D FAM8A1 LYN KLHDC8B QTGAL ATP6V0A1 APOBR GADD45B IL1B TNFRSF10B MOSPD2 MBOAT7 DDIT3
Column: pgen.1003362.s001.xlsx-Sheet1-Unnamed_21

Genes (466): KLF12 NISCH OFD1 MLKL DYNC1LI2 IL18 TRIM25 CEP350 EVI5 ZNF558 PLIN5 PRRG4 VPS36 EIF2AK4 AKR1D1 XPNPEP3 MKLN1 MBD6 SLC30A7 DUSP19 TCIRG1 RBSN CREB1 TNFSF15 CSAD PRPF3 CATSPER2 RAB3IP MBOAT7 RBM5 DDX17 GALNT3 TRAF5 ANGEL2 N4BP2 MICAL1 ARMC1 ARPP19 PURB TP53INP1 CDAN1 ZNF786 MED1 MAST3 UNK ADD3 LYST ZNF557 ZNF486 CMKLR2 NBEAL2 SKIC2 TIA1 GNL3L FBXO38 RABGAP1 PCYOX1 APBB3 PAXBP1 CFAP418 XAF1 MAGT1 AKAP8 ZNF577 DICER1 RNF213 RBM6 WDR74 RGL2 AGAP6 RPL7L1 TAF1C ERGIC1 ALPP HSCB PHAX NIBAN1 ANAPC4 ABHD18 ZNF549 ZBTB48 CSF3R GDI1 NEK8 AAK1 OGT PHIP RAD51 ZNF562 ZNF652 ZMAT3 SF1 CYFIP2 NPAT VCPKMT PSMD12 TRAPPC14 LMF2 MINDY3 ZNF91 CLK4 PIK3CG GOLGA8B POFUT1 ICA1L ATG10 IFFO1 HAUS2 SYTL2 NFATC2IP RNF31 SLC12A9 CHRNA5 NDE1 MCM3AP PAN2 MTRF1L FBXO11 KCNK6 PRKD2 RAPGEF1 PATE2 CLK2 GCLM CDC14A PHF20L1 BLZF1 SGSM2 RNF115 RASSF6 USP49 SMARCC2 MBD4 ICA1 PIP4K2B PPP6R2 HEATR3 NFKBIZ MIGA1 NOL6 ZNF483 ILF3 SREK1 CES2 USP33 KLHL24 GPN2 PTP4A2 VHL DCLRE1C HMGB1 ARHGAP4 ASB3 TSC1 PLEKHA1 PLCB2 UPF2 DDX55 ZNF493 MBTD1 MCMDC2 TSPAN5 XTBD1 PBX2 ATOSA CDKN1B DENND1B ZBTB40 DMC1 ATXN2 SSTR2 ZNF682 RASGRP1 SP4 MTF2 BEST1 GDPD3 RAX2 BIRC3 ZNF264 INTS8 RPS6KA5 EML4 CSF2RA ZBTB43 USP8 WDR33 SRSF6 MLLT6 SYAP1 SLTM FCHO2 SS18L1 NBPF10 TMEM259 SLC5A8 BSDC1 PTMA EID2B GNB4 CNST CHST12 FBXW7 UBE4A PLEKHB2 ZNF394 YRDC CAPN15 TDP1 KLHL27 DDB1 ITGAX SAFB2 RHBDL2 SPG7 ZNF160 EXO5 AP1G2 PRXL2A PCSK7 PDE4C MINDY1 ERAP2 AKNA TACC3 COA8 ATG16L2 SYNJ2BP DDX56 CERK KBTBD2 CCBE1 GATAD2B KCNH6 PTGR2 STRIP2 TBC1D32 WDR59 SLC25A20 NT5C2 PPM1K ZNF430 ZDHHC8 DTWD2 CEP95 SLC44A4 NLRP8 DHX16 BAZ2B RAB24 ZNF669 INTS3 RASGRP2 ATG12 DENND4C CCDC14 SLC11A2 VAMP1 KIAA0408 PKN2 PPM1B ARAP3 AIRE FMC1 GJC1 RASAL3 NABP1 CHD1 ANKRD20A1 MRI1 SLFN13 ZNF585A CAMK2G CHD9 KDM2B HYPK PNPT1 GALK2 SHROOM4 CREBRF FKBP14 ZNF839 DDX51 HNRNPU DMTF1 GRIPAP1 PIGX ZNF12 MAFF NAPB TCAF1 FUT6 PDCD7 POGLUT1 ALPK1 SLC16A12 TRIM38 NXF1 CRCP REM2 TNPO1 SPTLC1 SHCBP1 TMEM267 GDPD1 MYO3B SAMD4B IL17RD SEMA3E LRCH4 ANKRD30B TYK2 SENP7 PPA2 DOP1B CRYZL1 SNRNP70 LPAR2 OSBPL7 BLOC1S6 WSB1 ZNF148 RHOT2 ZBTB20 ZNF69 XRCC2 PPP2R3A VPS9D1 PLA2G2D SUZ12 OCIAD1 NUBPL ZNF700 D2HGDH MBOAT2 KLHL42 CDK5RAP3 NDUFAF7 CARD8 VPS13B BMP8B MIA2 MCM8 ARL16 MAP3K7 FKTN AKAP17A NRDE2 ZNF275 LRRC37B FAM111A LEP NUP43 HACD4 RBM33 PI4KA UBR5 GK5 DENR UGP2 LPP HSD17B7 FCAR ZNF93 SLC25A51 MAN2A2 BBX ZNF773 PRKAA1 EXOSC10 USP48 SULT1A1 PLA2G4B VPS41 FAR1 RSPRY1 TCF20 ZNF223 RINL DNAJB14 ZNF600 JHY GON4L MACF1 DNAJC28 ZNF14 STK36 CIAO1 CFLAR ANKRD13D CEP19 ANKFY1 ZSWIM8 FAM177A1 ZNF692 LRRFIP1 SNAPC1 SRRM2 AGO2 COX19 ZNF529 SH2B1 DDX19A LILRB1 WDR73 SLC4A5 LMOD3 CDK11A TDRD1 FAM133B RBM17 TTLL3 ZNF33A TMEM181 RBM14 RBM3 PHKA2 AHR TMEM17 TRIM52 IL10 RBM25 POFUT2 CFAP74 BCOR SPN ERCC5 ASAP1 TOPBP1 MRPL57 PILRB TMEM91 GABPB2 AMY2A CLK1 ADAM17 NADSYN1 TRIM13 HAL HECTD2 INIP ANKRD44 ARHGAP27 DYRK2 UNKL MAPK8IP3 PCDHB9 PDCD4 CSNK1G2 SMIM14 DUSP8 SPC24 ZNF281 DCAF11 THOC1 GSDMB TMEM156 UVSSA SLC35E1 MFSD11 DAPP1 METTL21A TNFSF14 POLR3A OGA LCOR
Column: pgen.1003362.s001.xlsx-Sheet1-Unnamed_26

Genes (164): TENT5A NTNG2 ATF3 RNF213 TLR7 SHFL ATF5 IFITM3 HSH2D DHRS9 ACOT9 FBXO6 CALHM6 CASP5 IFIT2 TRIM22 ADAR SP110 TRAFD1 KPNB1 ISG20 IFI44L GADD45B LY6E CASP1 DDX60 BATF2 MLKL RSAD2 WARS1 TAP1 PARP9 STAT2 IFIT1 FCGR1A SP140 AIM2 TRIM25 HES4 FAM8A1 MOV10 NT5C3A MAFB CHMP5 TNFAIP6 CCL2 PSMB8 ZC3HAV1 REC8 HSPA6 SPATS2L NUB1 FFAR2 GBP4 SAMD9 RAB8A EPSTI1 NPC2 STAT1 FAS HELZ2 GNB4 MT2A EPB41L3 CCR1 OAS3 PARP14 LGALS9 TRIM21 IFIT3 CEACAM1 LGALS3BP SERPING1 ZNFX1 TRIM5 POLB HERC6 GNS IFI27 GBP2 IFIH1 DYNLT1 UNC93B1 RBCK1 RHBDF2 MX2 OAS2 PARP10 DRAP1 MX1 TMEM140 OTOF CXCL10 TMX2 WDFY1 APOL6 RIGI BLVRA CMPK2 IRF7 IFI44 XAF1 IFITM1 PANK2 PLSCR1 LAMP3 SORT1 PSME2 HERC5 CCL8 NCOA7 SHISA5 UBE2L6 IFIT5 SCARB2 C1QB TAP2 PSMB9 FGL2 BST2 OAS1 GBP5 TNFSF13B TDRD7 IFI16 EIF2AK2 LYSMD2 IFI6 CYSLTR1 GCH1 SRBD1 IL1RN ANKFY1 RTP4 ANKRD22 TOR1B MYOF PCK2 GBP1 SAMD9L IRF9 OASL IFI35 TRANK1 ZBP1 MT1A PHF11 LAP3 SP100 STX11 DHX58 SCO2 PARP12 TMEM123 CARD16 GIMAP4 TNFSF10 SAT1 RNF31 ISG15 ARK2N PML SAMD4A PSME1
Column: pgen.1003362.s001.xlsx-Sheet1-Unnamed_31

Genes (468): SUB1 CD48 RPS6KC1 MPLKIP UQCRC2 TDP2 CCZ1B NCOA1 CLTC TCP1 UBLCP1 SKAP2 RPL23 HIKESHI CLK1 IDS FCGR3B HMGB2 HEBP2 EEF1B2 YWHAG YIPF5 PTGES3 TMEM167A TANK PDCD10 CASP6 DCAF13 NFX1 SPOPL RBMS1 GNG10 SNRNP35 GLT8D1 NAP1L1 CD58 TRAPPC11 PDP1 IBTK ALG5 SDHAF3 BZW1 INTS8 C6orf120 EAF1 PLAGL1 CTR9 GNA13 FBXO30 UTP3 CALHM6 PABPC1 RPL3 SMC3 ELOVL5 SEC24A PIK3CA MEGF9 ALYREF SRSF11 PAPSS1 WSB2 UQCRH BNIP3L CDK5R1 ME2 CNOT8 VPS26A TMEM106B POTEM DCTN4 PTMA ZFAND6 CCNH OMA1 EIF4E SERPINB2 NAE1 MOSPD2 RPSA CAT SYNJ1 MS4A4A GALNT1 EXOC8 HIF1A MSH2 TUBD1 MAPKAPK5 GPR65 CYRIB THAP1 PTBP3 DENND6A ATMIN TERF1 PPA2 TIA1 CAPZA1 SLBP HDAC4 RAB8B WTAP ATF1 EED GIMAP1 HSPA13 DDX59 WIPF1 RPL7 SBDS ECHDC1 CAST FRG1 LYSMD3 MBNL2 FCGR3A DYNC1LI1 CEP63 SEMA3C OSBPL11 ATP11B GGCT SLC30A5 RAB6A C11orf58 DBR1 TMEM263 ATXN1 DCAF6 NEDD9 NNT RAB33B CDC5L PPP1R12A LIG4 ZFAND1 GPBP1 COX7B PLEKHF2 ANP32A HSPA4 CCDC91 RABGEF1 DDX17 SLC71A1 SORD CD164 CYP51A1 LIN7C IKBKB YTHDC1 TMCC1 ABAT CENPQ RPL9 VAMP4 NUDT15 ETS1 ARFGEF1 UBE2Q2 MEX3C CCDC25 NDUFAB1 SREK1 RAD21 ADI1 NUCB2 GGH PPIG MYADM TMT1A PSMA3 PAK1IP1 CMPK1 IER3IP1 YIPF4 TATDN1 HNRNPH2 ITM2A UQCRHL SP110 CIAO2A OSTC EDEM3 LSM5 TBC1D9 GIMAP2 COG3 DAPP1 WLS PHF3 ARPP19 SUMO1 RBBP4 MTMR6 ADD3 ARPC5 RECK LACTB EIF1AX RPS28 LMO4 MRPL48 NUP54 HAT1 HSD17B11 NFIL3 ATAD1 MORF4L1 ID2 SUMO2 COXFA4 COPS2 SLC12A2 GIMAP7 SAR1A AFTPH FAM133B FBXO38 RDH11 EVI2B CDKN1B FAM76A SLC40A1 PRKDC CD302 MID1IP1 USP8 PTPN22 C18orf32 ZNF146 TMSB4X NAA25 OSBPL8 EIF1AD TLR1 CTSO LUC7L3 HSDL2 TADA1 TAF9 RANBP2 PPCS SF3B6 MYC DCTN6 CD46 SAMSN1 ANXA3 KBTBD7 SNX10 HK2 LARP4 KCTD6 COPS8 DUSP11 RABL2A WDR44 MCTS1 CKAP2 PKIA PYGL SMN1 ZNF23 ZNF679 SERINC1 PNPLA8 PURA TM9SF2 DNAJC10 RASGRP1 ICE1 RAMAC TSLIG3A DSTN ATP5MG TMED7 WDR33 VWA8 PIK3R1 R3HDM1 HSPA1A FBXL3 TXNDC9 TSNAX CENPC UGDH ANAPC16 TOPORS SP4 IRF2 KRCC1 BUB3 TSPAN13 MGAT2 EAPP PCNA TASL GSKIP USP48 GLRX2 NT5DC1 ALDH6A1 GMFG WASHC4 LTAP1 ARHGAP18 RPS18 ERGIC2 RPS27 PRPF18 RPF1 ZNF644 NPTN PIP4P2 USP1 SPAST PIK3AP1 PPIB ABHD5 WSB1 TUBA4A PCGF6 UGP2 ZBTB11 ACTR3 FNDC3A SACM1L APOBEC3A SEC24B NUDCD2 TAB2 IL1RAP ALDH1A1 ATP2C1 RPL14 CWC22 LSM6 ABHD17B ROCK1 RTRAF XPO4 MRPL15 ASCC3 EIF3M FAM162A GMPR2 DEK NOL8 KATNBL1 DCPH1 COMMD8 CARD16 NXT2 CCDC90B MINPP1 RTN3 EVI2A RIN2 ATP1B3 RPS27A REL PPM1B SMARCA5 UBA3 DICER1 SDHD PREPL DPYD HNRNPH3 RPLP1 BCAS2 SPIN4 RAP1B DPP4 PPP3CA OTUD1 TSC22D1 PPP1CB CNBP FYTTD1 TXNL1 DNAAF2 MED7 F11R FLI1 HMGB1 SRPK2 MRPL30 LDHB ECI2 UTP23 KLHL2 TLK1 ANXA4 SIRT1 ARL6IP1 MAPK9 EIF3A CNEP1R1 YY1 AP5M1 HNRNPC KPNA2 RPS3A ZFP36L1 ATP5F1C RPL5 SMPDL3A FKBP3 FH TAF1D SACS MED21 CRY1 MRPL47 PPP2CB CEP57 BLVRB U2AF1 RNASEH2B G3BP1 ADAM10 SS18 CTCFL PPP1R15B SERINC3 SUCO NLK PMAIP1 GPR160 SP3 UFM1 RBM7 SMNDC1 HBE1 ST6GALNAC3 SNAP23 NAA50 ATG3 HACD2 MAK16 RTN4 GTF2H2 CALM2 ATP2B1 TRAPPC6B PHF20L1 HIGD1A BCL2A1 TCEAL8 GPBP1L1 CCNG2 HERPUD2 GABARAPL2 HCCS CCNG1 CNIH1 SAP30 APH1A ZNHIT3 TRMT10C RBM34 LGALS3 S100A12 MRPL1 RRM2B
Column: pgen.1003362.s001.xlsx-Sheet1-Unnamed_36

Genes (217): ELF2 GNB4 IPO7 UBE2E1 TAX1BP1 RIOK3 NPAT CASP2 CD82 USP48 SNAP23 PILRA NCF1 RO60 RFLNB ING3 GLUL DDX17 TMX4 UGGT1 INKA2 NFIC PPFIA1 THAP1 MEGF9 ISY1 SUMO2 LEPROT CXCR2 GIMAP7 IKBIP NCF4 ITM2B SNRPD3 KLHL20 AKIRIN1 TOB1 TNFAIP8 TNFSF14 CD3G CXorf38 RAD21 CCM2 UBE2H CREB5 PAK2 GMCL1 TSPAN5 ARF4 WAC DNAJB14 QPCT GCA AMD1 VHL LRRCC1 HIGD1A STEAP4 MAPK14 MAPK1 NFE2L2 CEP85L SDCBP AKAP7 CCR2 ARPC1B PTPRC GLIPR1 ROCK1 GTPBP8 VPS41 RAP1GDS1 CGAS CELF2 RNF125 TMED4 CNOT7 CRLF3 RNF19A SOD2 NAMPT PPP2R5E LYN LYPLA1 IFIT3 NFKBIA ARID4B RASA2 PRKACB TM6SF1 POLR2F ATG4B FCAR BACH1 ZFAND6 UBA3 ZBTB43 COMMD8 KMT2E RAB5IF KIAA0319L DYRK2 CDC42SE2 CHMP2B SF3B1 BPTF CHMP1B WSB1 BBX FCGR2A LBR CDC42EP3 KLHL28 BCL10 ARL4A CBX5 PIAS4 DPM1 RPS6KA3 PHF20L1 LBH HSD17B11 MMADHC RCN2 MED27 FBXO9 MAT2B SLTM SRGN MAP3K7 CNIH1 DUSP6 TMBIM4 LIMS1 MANEA TPM3 OPN3 PLEKHF2 SLC71A1 PHACTR2 CXCR4 RASSF5 INIP TRIM23 BTG1 CASP8 PRPF40A FAM174A IGSF6 MCL1 USP33 SRPK2 TIPE1 H4C3 PPHLN1 IL6R ALDOA SYPL1 EIF5 YTHDC1 PGAM1 PLEKHA1 CREBRF MAX FAM217B EBAG9 QKI KLF6 SH3KBP1 VNN2 PSMC1 LIX1L ZFP91 ADA2 ZNF654 ALKBH8 MARK2 AKAP13 KCTD12 EIF1AX LYRM2 GNL3L RBPJ IL7R CRK ERGIC1 TRIM52 IKZF3 NEMF MED6 WDR73 HACD3 ZNF281 TSNAX TBC1D23 USP1 MBP PLEKHB2 RBMS1 UBXN7 SVIL TCEA1 SLA ADD3 PRDX3 TDG CYP20A1 GRB2 NSL1 PDPK1 MNDA SLC71A2 SPCS3 DFFA SNRPB2 PSMB8 TGFBR2
Column: pgen.1003362.s001.xlsx-Sheet1-Unnamed_41

Genes (86): LAGE3 IRF7 SERPING1 NUP214 MCL1 CD19 DYRK1A SLC4A1 CD72 SELENBP1 NPTN EBF1 VPREB3 TSEN34 RSAD2 DMC1 SLK IFIT1B HNRNPK SF3B1 IFIT2 FCRLA TMED4 OR2W3 VHL PTPRC SIRPA RO60 SAE1 IMP3 ZNF14 OCIAD2 CD164 TNS1 DTWD2 RIGI JAML AFF3 MBOAT7 SAMD9L CD79A C5AR1 OAS3 EPSTI1 HERPUD2 SLA BLZF1 ZNF682 N4BP2 NOP53 HCK PHC2 SNCA IL17RD USP49 TATDN1 HIF1A SERINC3 OCIAD1 PBX1 PLEKHB2 BCLAF1 TRIM33 PPP3CA GRB2 POU2AF1 BLK SNRPD2 SP3 TMEM167A BIN1 ROCK1 EPB42 NLRP8 AQP9 HERC5 LIME1 SRP54 MCTS1 MX1 NIBAN3 TENT2 GMPR WIPF1 ZFAND5 DDX24
Column: pgen.1003362.s013.docx-0-Gene
Caption: of the other axes. These 10 transcripts can be regarded as Blood-Informative Transcripts (BITs: **Table S1**)  List of Blood Informative Transcripts including the Probe ID for the Illumina Human_HT12 bead chips.(DOCX)  Click here for additional data file

Paper: PMC3597511
